Source: Rummagene, which extracts columns of genes from supplementary tables. Genes are given as human symbols even where the study used another organism, and not in the table's order.

Genes (9): SMN2, ITIH6, KCNK5, MMP9, LYZ, PLA2G7, CD84, COL9A3, LILRB4
Column: KBIE_A_1899533_SM6208.docx-3-Upregulated_mRNAs
Caption: Supplemental Material  Click here for additional data file

Genes (10): CXCL8, PSG4, CXCL5, STC1, CXCL6, IL36B, BEX1, CXCL10, MMP1, OR7D2
Column: KBIE_A_1899533_SM6208.docx-3-Downregulated_mRNAs
Caption: Supplemental Material  Click here for additional data file

Paper: PMC8806213
